Paper: PMC12706791
Gene lists read by software from the paper's tables and supplementary files (Rummagene). Names were converted to human gene symbols, whatever the organism studied; row order is not kept.

Column: jo5c01371_si_001.pdf-17-C1
Genes (7): C2 C4A C5 C6 C7 C9 SUPT20H

Column: jo5c01371_si_001.pdf-171-No
Genes (6): C2 C3 C4A C5 C6 C7

Column: jo5c01371_si_001.pdf-185-C2
Genes (6): C3 C4A C5 C6 C7 C9

Column: jo5c01371_si_001.pdf-199-No
Genes (5): C2 C3 C4A C5 C6

Column: jo5c01371_si_001.pdf-222-No; jo5c01371_si_001.pdf-274-No
Genes (7): C2 C3 C4A C5 C6 C7 C9

Column: jo5c01371_si_001.pdf-242-O1
Genes (9): C2 C3 C4A C5 C6 C7 C9 PLAC8 SUPT20H
